Source: Rummagene, which extracts columns of genes from supplementary tables. Genes are given as human symbols even where the study used another organism, and not in the table's order.

Genes (10): GRM2, GRIN1, GRM4, GRM5, GRIA2, GRIK5, GRM8, GRM3, SLC1A2, GRM1
Column: CCS3-19-e70033.nxml-TABLE_1-Target; CCS3-19-e70033.nxml-TABLE_2-Protein

Paper: PMC12240684
